Paper: PMC9684674
Gene lists read by software from the paper's tables and supplementary files (Rummagene). Names were converted to human gene symbols, whatever the organism studied; row order is not kept.

Column: Data_Sheet_1.docx-0-Gene
Caption: biaxially prestretched 2.7 and 1.2 times its original lengths along the two perpendicular directions (**Supplementary Figure 1A**)  Click here for additional data file
Genes (9): ACTA2 ANPEP BAD BCL2 FN1 GAPDH MCAM MMP2 THY1
